Paper: PMC6192987
Gene lists read by software from the paper's tables and supplementary files (Rummagene). Names were converted to human gene symbols, whatever the organism studied; row order is not kept.

Column: 41467_2018_6500_MOESM5_ESM.xlsx-Compounds_profiled-Target
Caption: for pathways involved in mitochondria functions, tretinoin response, EZH2 targets and genes located in 9q3**4**  Supplementary Data 4
Genes (298): ABCC4, ABL1, ABL2, ACE, ACVR1, ACVR1B, ACVR1C, ACVRL1, ADK, AK7, AKT1, AKT2, AKT3, ALDH7A1, ALK, ALOX5, APH1B, ARF1, ATM, ATP1B2, ATP5PF, ATR, ATRIP, AURKA, AURKB, AXL, BACE2, BCR, BGLAP, BRAF, BRD4, BRD9, BRDT, BTK, CA11, CACNA1G, CAD, CALM1, CAMK1G, CAMK2A, CAMK2D, CAMKK1, CAPN2, CASP7, CCNE2, CDC7, CDK1, CDK2, CDK4, CDK5, CDK5R1, CDK7, CDK8, CDK9, CDKL5, CDKN1B, CERK, CFTR, CHEK1, CHEK2, CHKA, CHUK, CKB, CLCN3, CLK4, COASY, CPSF3, CRBN, CSF1R, CSNK1D, CSNK1E, CSNK2A1, CTSK, CYTH1, DCK, DDR2, DGAT1, DHFR, DPP4, DPP8, DTYMK, DYRK1B, DYRK3, EGFR, EIF2AK1, EIF2AK3, EIF4E, ELAVL1, ENPP2, EPAS1, EPHB4, ERBB2, ERBB3, ERBB4, ERCC3, ERN1, F2R, FABP5, FARS2, FGFR1, FGFR3, FGFR4, FKBP4, FLI1, FLT1, FLT3, FLT4, FNTA, FYN, GAA, GAPDH, GCK, GFM1, GGCX, GRIA3, GSK3A, GSK3B, GSTP1, GUCY1B1, HCK, HDAC1, HDAC4, HK2, HSPA4, HSPB1, HTR1D, HTR3D, IKBKB, ILK, INSR, IRAK1, ITGA4, ITK, JAK1, JAK2, JAK3, KCNH2, KCNJ11, KCNK1, KDM5B, KDR, KEAP1, KIF11, KIT, LACTB, LAP3, LCK, LGALS1, LIMK1, LRRK2, LYN, MAP2K1, MAP2K2, MAP2K4, MAP2K6, MAP2K7, MAP3K11, MAP3K12, MAP3K8, MAP4K4, MAPK1, MAPK10, MAPK11, MAPK13, MAPK14, MAPK3, MAPK7, MAPK8, MAPK9, MAPKAPK2, MAPKAPK5, MAPT, MCL1, MELK, MERTK, MET, METAP1, MIF, MTOR, MUSK, MVD, MYLK, NAE1, NISCH, NME2, NQO2, NR3C2, NTRK1, NTRK2, NTRK3, NUAK1, NUDT1, OPTN, ORAI1, P4HB, PAK1, PAK4, PARP1, PDE5A, PDGFRA, PDK1, PDK2, PDPK1, PFKFB3, PGK1, PI4KA, PI4KB, PIEZO1, PIK3C2B, PIK3C3, PIK3CA, PIK3CD, PIK3CG, PIKFYVE, PIM1, PIM3, PIN1, PINK1, PKLR, PKM, PKN2, PLA2G4A, PLAU, PLK1, POLB, PPIE, PRKAA1, PRKAB1, PRKAB2, PRKAG1, PRKCA, PRKCQ, PRKD1, PRKD3, PRKDC, PRMT3, PRSS3, PTCH1, PTK2, PTK2B, PTPN11, PTPN2, RABGGTA, RAF1, RELA, RET, RIPK1, RIPK2, ROCK2, RPL6, RPS6KA2, RPS6KA3, RPS6KB1, RPS6KB2, RXRA, S100A13, SETD2, SGK1, SGK3, SIGMAR1, SIK1, SLC16A1, SLC1A5, SLC29A2, SMPD2, SNRPC, SPHK1, SPHK2, SRC, SRD5A1, STING1, SYK, TAOK1, TBK1, TEK, TGFBR1, TGFBR2, TGM1, TLL2, TNFSF10, TNK2, TNKS2, TNNI3K, TOP2A, TP53, TPP2, TRPA1, TTK, TUBG2, TXNRD2, VCP, WEE1, WNK1, XPO1, XRCC6, YES1, ZAP70, ZDHHC17

Column: 41467_2018_6500_MOESM6_ESM.xlsx-Sheet1-Gene
Caption: Peer Review File
Genes (811): A1BG, ABHD14A-ACY1, ABHD14B, ABHD15, ABHD16A, ABI3, ABRAXAS1, ABTB1, ACOT1, ACOT4, ACRBP, ACSF3, ADAMTS15, ADAMTS17, ADCK5, ADM5, AGAP6, AGTRAP, AIF1L, AIFM2, AIG1, AKIRIN2, ALDH1L2, AMMECR1L, AMOTL1, ANKFN1, ANKRD13A, ANKRD13B, ANKRD16, ANKRD39, ANKRD52, ANKRD54, ANKRD9, ANTXR2, ANXA8, AP2A1, ARHGAP27, ARHGAP30, ARHGEF39, ARL5B, ARL9, ARRDC1, ARSI, ASPNAT, ATAD3B, ATP5MK, ATP6V1E2, AXIN2, B2M, B3GALT6, B4GALNT4, BAIAP2L1, BCAR1, BCL2L12, BCL2L2-PABPN1, BEX2, BLOC1S2, BLTP3A, BMF, BOLA2B, BOP1, BORCS7, BRAT1, BRI3, BRK1, C11orf96, C12orf57, C19orf25, C19orf33, C19orf47, C19orf81, C1QL4, C1QTNF6, C1orf122, C1orf162, C1orf198, C2orf81, C5orf46, C8orf82, CABLES1, CACNA2D4, CAMK2N2, CARD11, CARMIL2, CATSPER1, CATSPERQ, CCDC102A, CCDC107, CCDC12, CCDC127, CCDC136, CCDC142, CCDC174, CCDC50, CCDC8, CCDC80, CCDC88B, CCDC9B, CCL3, CCL3L3, CCNQ, CD274, CD276, CDCA5, CDCA7, CDYL2, CENPH, CEP89, CEP95, CERCAM, CFAP119, CFAP251, CGB2, CGB7, CGB8, CHCHD1, CHCHD10, CHCHD5, CHDH, CHMP4C, CHTF18, CIMIP2A, CISD3, CLDND2, CLMB, CLPTM1L, CMBL, CMC1, CMSS1, CMTM3, CNFN, CNOT10, COG1, COG3, COL22A1, COMMD5, COMMD6, COMTD1, COX19, COX7C, CPT1B, CPT1C, CRACR2B, CREB3L4, CSKMT, CSRNP1, CTU2, CXXC5, CYB561A3, CYB5D2, CYGB, CYP4F22, CYSTM1, D2HGDH, DACT3, DAGLB, DBNL, DCBLD1, DCUN1D5, DEDD2, DENND10, DERL3, DGAT2, DHDH, DHRSX, DHX37, DIPK1B, DIRAS1, DLGAP3, DMKN, DNAAF3, DNTTIP1, DPCD, DPH1, DPP7, DPY30, DPYSL5, DRAXIN, DTX1, DUS3L, DUSP15, DYNLL2, DYNLT2B, EBF4, EEFSEC, EFTUD2, EIF2A, EIF3C, EIF5AL1, ELFN1, ELFN2, ELOF1, ELP2, EMC10, EME1, ENHO, ERFE, ERRFI1, ERVK3-1, ESYT2, EVA1C, EVI5L, FAHD1, FAHD2B, FAM107B, FAM167A, FAM171A2, FAM177A1, FAM177B, FAM20C, FAM222A, FAM229B, FAM234A, FAM241B, FAM24B, FARSB, FAT3, FBF1, FBXO17, FBXO32, FBXO44, FBXW8, FDX2, FIBCD1, FLYWCH1, FNDC10, FNIP1, FOXO6, FOXS1, FRA10AC1, FRMD5, FRMD6, FSD1L, FUOM, GALNT15, GALNT16, GALNT9, GAREM2, GCNA, GDF15, GET4, GHDC, GLIPR2, GNG2, GOPC, GPHRA, GPSM1, GPT2, GTF3C6, H2AJ, H2BC18, H2BC26, H3-3A, H3-5, H3C14, H3C15, H3C4, H4C12, H4C14, H4C15, HAGHL, HBA2, HDDC3, HELZ2, HERPUD2, HES4, HES6, HES7, HEXD, HEXIM2, HINT2, HOXC9, HS3ST6, HSD11B1L, HSD3B7, HSPA1B, IFI27L2, IFT43, IGF2BP1, IGFL2, IKBIP, IL4I1, IMMP1L, INAFM1, INO80E, IRF2BP2, IRF2BPL, ITPRIP, ITPRIPL2, JAGN1, JDP2, JMJD8, KIRREL3, KLC3, KLF16, KLHL42, KRABD2, KRT80, KRTAP2-3, L3MBTL2, LAMTOR1, LAT, LAYN, LBX2, LCLAT1, LENG1, LETM2, LINGO1, LNX1, LOXL4, LRFN1, LRRC26, LRRC28, LRRC37A, LRRC37B, LRRC38, LRRC45, LRRC75A, LRRC8A, LRRD1, LRWD1, LSM10, LY6K, LYG1, MAF1, MAFA, MALSU1, MANBAL, MANEAL, MAP1LC3B2, MARCHF4, MARCHF9, MARVELD1, MCRIP2, MDGA1, MDP1, MED10, MED11, MED19, MED29, MEGF11, MESP1, METAP1D, METRNL, MEX3A, MFSD2B, MIB2, MICA, MICOS13, MIDN, MIEN1, MIF4GD, MIMS1, MIMS2, MINDY4, MMP24OS, MOB2, MON1A, MOSMO, MOV10, MPLKIP, MPV17L2, MROH6, MRPL10, MRPL14, MRPL21, MRPL23, MRPL27, MRPL30, MRPL36, MRPL50, MRPL51, MRPL55, MRPS17, MRPS24, MRPS25, MRPS26, MRPS6, MRPS9, MRRF, MSANTD3, MSH5, MT-ATP6, MT-ATP8, MT-CO1, MT-CO2, MT-CO3, MT-CYB, MT-ND1, MT-ND2, MT-ND3, MT-ND4, MT-ND4L, MT-ND5, MT-ND6, MT1A, MTFP1, MTHFD1L, MTPN, MTURN, MUC12, MVB12A, MYADM, MYEOV, MYO5B, NAT14, NAT16, NATD1, NBEAL1, NBPF15, NCOA7, NDUFA12, NDUFA13, NDUFAF2, NDUFAF6, NDUFAF8, NDUFB9, NDUFS5, NECTIN4, NFKBIZ, NGEF, NHSL3, NIBAN2, NICN1, NICOL1, NIFK, NKD1, NLRP5, NME1-NME2, NMRAL1, NOA1, NOB1, NOP58, NOTUM, NPIPA7, NPIPB5, NR1D1, NT5C3A, NT5C3B, NTMT1, NTNG2, NUDT16, NUDT16L1, NUDT8, NUF2, OCIAD2, ORAI1, ORMDL1, OSBPL5, OSCAR, OST4, OSTC, OTULIN, PAG1, PAGE2, PAGE2B, PAGR1, PALM3, PARD6G, PAXX, PCED1A, PDE10A, PDRG1, PEX39, PHF19, PHF23, PHF5A, PHLDB2, PHPT1, PHYHD1, PIANP, PIF1, PIGU, PIM3, PIP4P1, PIP5KL1, PITHD1, PKD1L2, PKN3, PLEKHG4, PLIN5, PLPP5, POLE4, POLR1A, POLR3GL, POLR3H, POMGNT2, PPM1J, PPP1R16A, PPP1R18, PPP1R35, PRADC1, PRAG1, PROB1, PROCA1, PROSER2, PRR5-ARHGAP8, PRR9, PRRT3, PSMG3, PSMG4, PTH2, PTPMT1, PTRH1, PUSL1, PYCR2, QRICH2, QSOX2, RAB10, RAB24, RAB34, RAB39B, RAB7B, RAET1G, RASA4B, RASD2, RASGEF1C, RASL10B, RBM18, RCC1, RDM1, REEP6, RELL2, RELT, RGMA, RGMB, RHBDD2, RHOV, RILPL2, RIMKLA, RIMKLB, RIMS4, RIOK1, RMI2, RNF135, RNF145, RNF213, RNF26, ROMO1, RP9, RPF2, RPL18A, RPL22L1, RPL36A-HNRNPH2, RPL41, RPP21, RPP25L, RPS10-NUDT3, RPS13, RPS19BP1, RPS8, RPSA2, RPTOR, RPUSD1, RPUSD3, RRM2B, RRP36, RTBDN, RTN4R, RTN4RL2, RYBP, S100A16, SAA1, SAA2, SACK1G, SAMD11, SAPCD2, SARNP, SAT2, SBK1, SBSN, SCARF2, SCOC, SCRN2, SCYL1, SDK1, SDSL, SELENOH, SELENOK, SELENOM, SELENOO, SELENOS, SEPTIN3, SEPTIN5, SERTAD1, SESN2, SF3B6, SFT2D1, SFT2D3, SFXN2, SGSM1, SH2D5, SH3BP5L, SH3KBP1, SH3RF2, SH3RF3, SHD, SHF, SHISA5, SKA2, SLAMF9, SLC16A14, SLC25A19, SLC25A25, SLC25A29, SLC25A39, SLC27A4, SLC33A2, SLC35A4, SLC35E4, SLC39A3, SLC43A2, SLC44A2, SLC46A1, SLC6A17, SLC7A3, SLC7A6OS, SLX1B, SLX9, SMDT1, SMIM1, SMIM12, SMIM29, SMIM3, SMN2, SMOC1, SNX8, SP6, SPANXA1, SPANXB1, SPANXD, SPANXN3, SPATA33, SPATC1L, SPNS1, SPOCD1, SPPL3, SPSB2, SRA1, SRP68, SSBP4, SSC4D, ST3GAL3, ST6GALNAC6, STARD4, STING1, STX1B, STYX, SUMF1, SUMF2, SUN3, SURF4, SYTL1, SYTL3, SYVN1, TAFA3, TAFA5, TAMALIN, TAMM41, TANGO6, TATDN1, TBC1D10C, TBC1D20, TBC1D24, TBL3, TEAD2, TEDC1, TEN1, TENT5B, TEPSIN, TEX19, THAP8, TIGD5, TIPE1, TLCD1, TLCD3B, TM4SF19, TMC4, TMC6, TMEM101, TMEM126A, TMEM129, TMEM141, TMEM14C, TMEM151A, TMEM175, TMEM179B, TMEM191B, TMEM198, TMEM201, TMEM203, TMEM205, TMEM240, TMEM250, TMEM255B, TMEM256, TMEM263, TMEM37, TMEM38A, TMEM42, TMEM52, TMEM63B, TMEM63C, TMEM79, TMEM9, TMEM92, TMSB4X, TMUB1, TOMM5, TOR1AIP2, TOR2A, TP53INP1, TPBGL, TPCN2, TPGS1, TPRN, TRAPPC5, TRIM11, TRIM41, TRIM47, TRIM65, TRIML2, TRIR, TRMT10B, TRPT1, TRPV3, TSSK3, TSTD1, TTC9B, TTYH2, TUBGCP6, TYSND1, UBALD1, UBALD2, UBASH3B, UBE2J2, UBE2QL1, UMAD1, UNC13D, UQCC2, UQCC3, UQCC4, UTP15, UTP23, UTP4, VASN, VAT1L, VEPH1, VMA21, VMP1, VPS25, VPS29, VTA1, VWA5B2, WASHC1, WASHC2C, WBP1, WDR81, WDR83, WDR90, WHAMM, WNT3A, WNT7B, WTIP, XAGE5, XRCC1, YDJC, YPEL3, YWHAG, ZBED3, ZC3H10, ZC3HC1, ZCCHC17, ZCRB1, ZDHHC12, ZDHHC22, ZDHHC8, ZFAND2A, ZFAND2B, ZFP41, ZFYVE1, ZFYVE27, ZNF114, ZNF213, ZNF296, ZNF316, ZNF33A, ZNF385A, ZNF404, ZNF420, ZNF433, ZNF503, ZNF513, ZNF524, ZNF554, ZNF579, ZNF581, ZNF622, ZNF627, ZNF689, ZNF697, ZNF703, ZNF783, ZNF792, ZNF837, ZNF844, ZNF853, ZNF90, ZNFX1, ZNG1E, ZNG1F
